Paper: PMC8607722 (part 14 of 20)
Source: Rummagene, which extracts columns of genes from supplementary tables. Genes are given as human symbols even where the study used another organism, and not in the table's order.

Column: 40246_2021_368_MOESM3_ESM.xlsx-DE-MTG-Unnamed_17
Caption: We have used single-cell RNAseq data from **3**  Additional file 3. Supplementary Tables - 4, 10, 13, 14, 17, 18, 19
Genes (1163): A2M, AACS, AASDHPPT, ABCA5, ABCA6, ABCC8, ABHD14A, ABI2, ABLIM1, ACADVL, ACAP3, ACD, ACSL6, ACTN1, ADAM11, ADAM22, ADAM23, ADAM28, ADAP2, ADCY1, ADCY2, ADD3, ADGRA1, ADGRB1, ADGRB3, ADGRG1, ADGRL1, ADGRL2, ADGRL3, AGBL4, AGFG1, AGL, AGTPBP1, AHI1, AK5, AKAP6, AKAP8L, ALDOA, AMPH, ANK2, ANK3, ANKIB1, ANKRD18B, ANKRD26, ANKRD28, ANKRD36, ANKRD36B, ANKRD44, ANKS1B, ANO3, ANO5, AP3B2, AP3S1, APBA2, APBB1, APBB1IP, APLP1, APOE, APP, ARF5, ARFGEF3, ARHGAP24, ARHGAP5, ARHGEF12, ARHGEF4, ARHGEF7, ARK2C, ARL4C, ARL6IP1, ARNT2, ARPP19, ARPP21, ASAP1, ASAP2, ASNS, ASPH, ASTN1, ATCAY, ATL1, ATM, ATP1A1, ATP1A3, ATP1B1, ATP2A2, ATP2B1, ATP2B2, ATP2B3, ATP2B4, ATP5F1A, ATP5MJ, ATP5PF, ATP6AP2, ATP6V0C, ATP6V0E2, ATP6V1A, ATP6V1C1, ATP6V1D, ATP6V1G1, ATP6V1G2, ATP6V1H, ATP8A1, ATP8A2, ATP8B4, ATP9A, ATRNL1, AZIN1, B2M, B3GALNT1, B3GALT2, B4GALNT1, B4GALT6, B4GAT1, BBS2, BBS7, BCAP29, BCL11A, BEND6, BEX1, BEX2, BEX3, BEX4, BHLHE41, BICD1, BICDL1, BIVM, BLCAP, BLNK, BMERB1, BMPR2, BNIP3, BSN, BTBD8, C11orf87, C1orf21, C2orf72, C3, CA11, CACNA1A, CACNA1B, CACNA1C, CACNA1E, CACNA1G, CACNA2D1, CACNA2D3, CACNB2, CACNG3, CACNG8, CADM1, CADM2, CADPS, CALM1, CALM2, CALY, CAMK1, CAMK1D, CAMK2A, CAMK2B, CAMK2G, CAMK2N1, CAMK4, CAMKV, CAMLG, CAMTA1, CAP2, CAPRIN2, CAPS2, CCDC28A, CCDC66, CCDC82, CCDC88A, CCK, CCNC, CCNI, CCSAP, CCSER1, CCSER2, CD200, CD47, CD53, CD74, CDC25B, CDC40, CDC42BPA, CDH10, CDH18, CDH8, CDH9, CDK14, CDK5R1, CDKL2, CDS1, CELF4, CELF5, CELSR2, CENPC, CEP126, CEP15, CEP290, CEP57, CEP70, CES4A, CFAP221, CHD3, CHD5, CHL1, CHN1, CHRD, CHRM3, CIBAR1, CISD1, CIT, CKB, CKMT1B, CLASP2, CLDN12, CLEC7A, CLIP1, CLIP3, CLIP4, CLSTN1, CLU, CLVS2, CMAS, CNKSR2, CNNM1, CNOT7, CNPY2, CNR1, CNTN1, CNTN3, CNTN4, CNTNAP1, CNTNAP2, CNTNAP4, CNTNAP5, COA3, COBL, COG6, COPS4, COPS9, CORO2B, CORO6, COX5A, COX5B, COX7A2, COX7C, COXFA4, CPE, CPEB1, CPEB4, CPNE6, CPNE8, CPT1C, CRBN, CREG2, CRELD1, CSF1R, CSF3R, CSMD1, CSMD2, CSMD3, CSPP1, CSRNP3, CST3, CTDSPL, CTNNA2, CTNNAL1, CTNND2, CTTN, CUTA, CX3CR1, CYBA, CYBB, CYCS, CYFIP1, CYFIP2, CYP4X1, CYRIA, DCLK1, DCLK2, DCTN3, DDHD1, DEF8, DENND5B, DGKB, DGKE, DGKI, DHDDS, DHX36, DIPK1B, DIRAS2, DKK3, DLG2, DLGAP1, DLGAP2, DMD, DMXL2, DNAAF11, DNAH6, DNAJC6, DNAJC7, DNM1, DNM1L, DNM3, DOCK2, DOCK3, DOCK8, DOP1A, DPP10, DPP6, DPY19L2, DPYSL2, DRC11, DSTN, DTNA, DTX3, DYNC1H1, DYNC1I1, DYNC2H1, DYNC2I1, DYNLL1, DYRK1A, DZIP1, DZIP3, EFCAB7, EFR3A, EHBP1, EIF2B5, EIF4A2, ELAVL2, ELAVL4, ELMOD1, ELOVL4, EML6, ENC1, ENO1, ENO2, ENOX1, ENPP5, ENTPD1, ENTPD3, EPB41L4B, EPHA4, EPHA5, EPHB6, EPRS1, ERC2, ERLEC1, ETFDH, FAHD2B, FAIM2, FAM171A1, FAM171B, FAM3C, FAM81A, FAR1, FASTKD2, FAT3, FAXC, FBXL2, FBXL5, FBXO44, FBXW7, FEZ1, FGD2, FGF12, FGF14, FGF9, FHL1, FKBP3, FLRT2, FLRT3, FMN2, FNBP1L, FOCAD, FOXG1, FRRS1L, FRY, FSD1, FUT9, FXYD6, FXYD7, FYB1, FZD3, GABARAPL1, GABARAPL2, GABBR1, GABBR2, GABRA1, GABRA2, GABRA4, GABRB1, GABRB2, GABRB3, GABRG2, GABRG3, GALNT17, GAP43, GAS7, GDAP1, GFOD1, GK5, GLRB, GLS, GLS2, GNAO1, GNB5, GNG3, GNPDA2, GOLGA7B, GOLGA8A, GOLGA8B, GOPC, GOT1, GPATCH8, GPC1, GPHN, GPI, GPLD1, GPM6A, GPM6B, GPR155, GPR158, GPR22, GPR34, GPRASP1, GRIA1, GRIA2, GRIA3, GRIA4, GRIK2, GRIN2A, GRIN2B, GRM5, GRM7, GSTA4, GSTM3, GUCY1A2, GUCY1B1, GUK1, HACD3, HECTD4, HECW1, HERC1, HIGD1A, HINT1, HIVEP2, HLA-B, HLA-C, HLA-DMA, HLA-DPA1, HLA-DRA, HLA-DRB1, HLA-DRB5, HLA-E, HLTF, HMGCS1, HMGN3, HOMER1, HOOK1, HPCAL4, HPRT1, HRH2, HSD11B1L, HSF4, HSP90AB1, HSPA12A, HSPA4L, HSPH1, HTR2A, HTRA1, HYCC2, ICA1, ICA1L, IDH3A, IDS, IFI16, IFNGR1, IFT172, IFT38, IFT43, IFT57, IGSF8, IK, IL18, IL1RAPL1, IL6ST, INA, INPP1, INPP4B, INPP5D, INPP5F, IPO5, ISCU, ITGAX, ITGB1BP1, ITM2B, ITPR1, ITPR2, ITPRID2, ITSN1, JAKMIP3, KALRN, KATNBL1, KBTBD11, KCNA2, KCNA3, KCNAB2, KCNB1, KCNC1, KCNC2, KCNH1, KCNH3, KCNH7, KCNIP4, KCNJ3, KCNJ6, KCNK1, KCNMA1, KCNN2, KCNQ2, KCNQ5, KCNT1, KCNT2, KCTD16, KHDRBS2, KIAA0513, KIAA1549L, KIF1A, KIF1B, KIF21A, KIF3A, KIF5C, KIFAP3, KIFC2, KLC1, KLHL3, KRT222, KSR2, LANCL1, LAPTM5, LARP1B, LCA5, LDB2, LDHA, LDHB, LDOC1, LGI1, LGI4, LILRB1, LIMCH1, LINGO2, LMBRD2, LMF1, LMO3, LMO4, LMO7, LMTK2, LONRF2, LPAR6, LPCAT2, LPCAT4, LPGAT1, LPIN1, LRFN5, LRP1B, LRRC37B, LRRC49, LRRC4C, LRRC7, LRRC8B, LRRFIP2, LRRN3, LRRTM3, LRRTM4, LSAMP, LTC4S, LUC7L, LY6H, LY86, LZTS3, MAF, MAGEH1, MAGI1, MAGI2, MAN1A2, MAN2A2, MAP1A, MAP1B, MAP1LC3A, MAP1LC3B, MAP2, MAP2K4, MAP4K5, MAP6, MAP7, MAP7D1, MAP7D2, MAP9, MAPK10, MAPK9, MAPT, MARK1, MAST1, MAST4, MATR3, MBNL2, MBOAT2, MCTP1, MDGA2, MDH1, ME3, MED12L, MEF2A, MEIS3, MFF, MFN1, MICAL2, MICAL3, MICOS10, MICU1, MILR1, MIS18BP1, MKNK1, MLH3, MLLT11, MMP16, MNAT1, MOAP1, MOK, MORF4L2, MPDZ, MPHOSPH9, MRAS, MRPL32, MRTFB, MS4A7, MSRA, MT3, MTCL3, MTFR1L, MTUS2, MXI1, MYEF2, MYH10, MYL6B, MYO15B, MYO5A, MYO6, MYSM1, MYT1L, N4BP2L1, NAALAD2, NAE1, NAGPA, NALCN, NAP1L1, NAP1L2, NAP1L3, NAPB, NARS1, NAV3, NBEA, NBN, NCALD, NCAM1, NCAM2, NCKAP1, NCOA1, NCR3LG1, NDFIP1, NDFIP2, NDRG4, NDST3, NDUFA10, NDUFA5, NDUFB2, NDUFB8, NDUFS5, NEBL, NECAB1, NEDD4L, NEDD8, NEGR1, NELL2, NETO1, NETO2, NEUROD6, NFASC, NGEF, NGRN, NISCH, NLGN1, NLGN4X, NME5, NMNAT2, NNAT, NNT, NOVA1, NOXA1, NPDC1, NPHP1, NPTN, NPTX1, NPTXR, NR2C1, NR2F1, NRCAM, NRDC, NREP, NRG3, NRSN1, NRSN2, NRXN1, NRXN3, NSD3, NSF, NSG1, NSG2, NT5C2, NTM, NTRK2, NTRK3, OAT, OBSL1, OCIAD1, ODF2L, ODR4, OGA, OGDHL, OGFRL1, OLFM1, OLFM3, OMG, OPA1, OPCML, OPTN, OSBPL6, OSBPL8, OTUD3, OXCT1, P2RY12, P2RY13, P4HTM, PAFAH1B1, PAGR1, PAIP2, PAK3, PAK5, PALD1, PAM, PAQR3, PARP14, PBX1, PCDH10, PCDH17, PCDH7, PCDH9, PCLO, PCMT1, PCNX1, PCSK2, PDCD5, PDE1A, PDE2A, PDE4D, PDE8B, PDHX, PDIA2, PDP1, PEG3, PEX1, PEX5L, PFKM, PFN2, PGAP1, PGAP4, PGM2L1, PGM3, PGRMC1, PHTF1, PHYHIPL, PI4KA, PIK3C3, PKD1, PKIA, PKM, PLCB1, PLCB2, PLEKHA1, PLEKHA5, PLEKHA6, PLK2, PLPPR4, PLPPR5, PLXDC2, PLXNC1, PNMA1, PNMA2, PNMA3, PNMA8A, POLR3F, POMGNT1, POMT1, PPA1, PPFIA2, PPFIA4, PPFIBP1, PPHLN1, PPIP5K2, PPM1K, PPM1L, PPME1, PPP1R9A, PPP2R2B, PPP2R2C, PREPL, PRKACB, PRKAR1A, PRKAR1B, PRKCB, PRKCE, PRNP, PRUNE2, PSMA6, PSMD1, PSPC1, PTCD3, PTK2, PTPN4, PTPRA, PTPRC, PTPRD, PTPRF, PTPRN, PTPRN2, PTPRR, PTPRT, PURG, PUS7L, R3HDM1, RAB15, RAB24, RAB26, RAB3C, RAB3GAP2, RAB6A, RALGPS1, RALYL, RANBP2, RAP1GAP, RAPGEF4, RAPGEF5, RASAL2, RASGRF1, RBFOX1, RBFOX2, RBFOX3, RCAN2, RCN2, RCSD1, REEP1, REEP2, REEP5, RETREG1, RFX3, RGMB, RGS11, RGS7, RGS7BP, RHBDD2, RHBDF2, RHBDL1, RHEB, RIC3, RIMBP2, RIMS1, RIMS2, RIMS3, RNASET2, RNF112, RNF144A, RNF157, RNF24, RNPC3, ROBO2, ROCK2, RPGRIP1L, RPH3A, RPL15, RPS14, RPS18, RPS6KL1, RTF1, RTN1, RTN3, RTN4, RUFY2, RUNDC3A, RUNX1T1, RYR2, SACS, SAMD12, SAMSN1, SANBR, SAT1, SATB1, SCAMP5, SCD5, SCG2, SCG3, SCG5, SCN1A, SCN2A, SCN3A, SCN3B, SCN8A, SCOC, SCPEP1, SEC31B, SEC62, SELENOW, SELPLG, SEMA4B, SERINC1, SERINC3, SERP2, SERPINB6, SERPINI1, SESTD1, SEZ6L2, SFMBT2, SGCE, SGIP1, SGSM3, SH3GL2, SH3GL3, SH3PXD2A, SHANK2, SHC3, SHISA7, SIDT1, SIPA1L1, SIRT5, SKP1, SLC12A5, SLC16A7, SLC17A7, SLC1A3, SLC22A17, SLC24A2, SLC25A27, SLC25A3, SLC25A36, SLC25A4, SLC2A13, SLC2A5, SLC35A1, SLC35F1, SLC35F3, SLC38A1, SLC38A6, SLC44A5, SLC4A10, SLC4A3, SLC4A8, SLC60A1, SLC6A15, SLC75A1, SLCO2B1, SLF1, SLIRP, SLIT1, SLITRK4, SMAD9, SMARCD3, SMIM17, SNAP25, SNAP91, SNCA, SNCB, SNTG1, SNX10, SNX9, SOBP, SOD1, SON, SORBS1, SORBS2, SORL1, SOX5, SP100, SPAG16, SPARCL1, SPATS2L, SPEF2, SPOCK1, SPP1, SPTAN1, SRCIN1, SRGAP2, SRGAP2B, SRGAP2C, SRGAP3, SRPK1, SRPK2, SRRM3, SRRM4, SSX2IP, ST3GAL6, ST6GAL1, ST7, ST8SIA3, STAB1, STMN1, STMN2, STMN3, STMN4, STOX2, STX1A, STX2, STXBP1, STXBP5, STXBP5L, SUCLG1, SUGP2, SULT4A1, SUN1, SUPT16H, SUSD4, SV2A, SV2B, SYBU, SYK, SYN1, SYN2, SYNGR1, SYNGR3, SYP, SYT1, SYT11, SYT13, SYT16, SYT4, SYT7, SYTL2, TAGLN3, TAL1, TANC2, TAOK3, TARBP1, TARS3, TBCA, TCEAL2, TCERG1, TCF4, THOC7, THRB, THY1, TLK1, TLR4, TMEFF2, TMEM130, TMEM132B, TMEM14A, TMEM151B, TMEM178A, TMEM178B, TMEM205, TMEM232, TMEM35A, TMEM59L, TMEM9, TMIGD3, TMSB4X, TMX4, TNIK, TOMM20, TOP2B, TP53BP1, TPD52, TPPP, TRAK2, TRIM2, TRIM23, TRIM33, TRIM37, TRIM9, TRMT11, TRMT9B, TRO, TSC22D1, TSPAN13, TSPAN7, TSPYL2, TTC3, TTC9B, TTLL7, TUBA1A, TUBB2A, TUBE1, TUSC3, TYROBP, UBA7, UBE2QL1, UBR3, UCHL1, UGGT2, UGP2, UNC13A, UNC45A, UNC5A, UNC5C, UNC5D, UNC79, UNC80, UPP1, UQCR10, UQCRB, UQCRH, UROS, USP11, USP28, USP33, USP53, VAMP2, VCF1, VDAC3, VPS13A, VPS41, VSIR, VSNL1, VSTM2A, VSTM2B, VWA5B2, VXN, WASF1, WASF2, WDR17, WDR19, WNK2, XKR6, YEATS2, YIPF5, YLPM1, YWHAQ, YWHAZ, ZBED11, ZDBF2, ZDHHC11B, ZDHHC17, ZFAND2B, ZFP36L1, ZFP36L2, ZFYVE21, ZMAT4, ZNF248, ZNF25, ZNF273, ZNF37A, ZNF385B, ZNF540, ZNF605

Column: 40246_2021_368_MOESM3_ESM.xlsx-DE-VISP-Supplementary_Table_4C_List_of_differentially_expressed_genes_overlapped_in_4_tests_across_clusters
Caption: We have used single-cell RNAseq data from **3**  Additional file 3. Supplementary Tables - 4, 10, 13, 14, 17, 18, 19
Genes (504): ABLIM1, ACADVL, ACSL3, ACTN2, ACVR1C, ADAM23, ADCYAP1R1, ADD3, ADGRL3, ADRA1A, AFDN, AGPAT4, AK5, AKAP13, AKAP5, ALCAM, AMD1, ANKRD12, ANKRD18A, ANKRD28, ANKRD29, ANKRD34C, ANKRD36, ANKRD36B, ANKRD36C, ANO4, APOD, ARAP2, ARF5, ARFGEF3, ARGLU1, ARHGAP10, ARHGAP12, ARHGAP23, ARHGAP29, ARHGEF4, ARPC5L, ARPP21, ASAP2, ASPNAT, ATM, ATP1A1, ATP1B2, ATP2B2, ATP2B4, ATP5MJ, ATP5PF, ATP6V1G1, ATRNL1, B2M, B3GALT2, BACH2, BAIAP2, BAZ2B, BDP1, BEX5, BHLHE22, BHLHE40, BMAL1, BMP8A, BNIP3, BRINP1, BRINP3, BTBD3, C11orf87, C1orf115, CACNB4, CADPS, CALB1, CALM1, CALM2, CAMK2A, CAMK2N1, CAMTA1, CAPN3, CBLN2, CCDC136, CCDC88A, CCNG2, CCNI, CD46, CD63, CDC42EP3, CDH10, CDH18, CDH7, CDH9, CDS1, CELF4, CEMIP, CHD3, CHD5, CHKA, CHN1, CHN2, CIRBP, CLDN11, CLU, CMYA5, CNKSR2, CNR1, CNTNAP5, COL11A1, COL13A1, COL16A1, CORO6, COX5A, COXFA4, CPLX2, CPNE4, CPNE9, CSAD, CSGALNACT1, CSRNP3, CST3, CTNNA2, CTTNBP2, CUX1, CUX2, DCLK1, DIP2A, DLGAP1, DMD, DNER, DOCK10, DOCK9, DPP10, DST, DTNA, EFHD2, EGR1, EIF4A2, ELAVL2, ELMOD1, ENTPD4, EPHA3, EPHA4, EPHA7, EPHB6, EPN2, ERBB4, ERG28, ETS2, ETV1, EVI2A, EXTL2, FLRT3, FMNL2, FNBP1, FOXP1, FSTL1, FSTL5, FXYD6, FXYD7, GABRA1, GABRA4, GABRB1, GABRB2, GABRD, GABRG2, GAD1, GAD2, GATAD1, GLCCI1, GLRB, GLUL, GNAL, GNB4, GNG2, GNPTAB, GOLGB1, GPR26, GPRC5B, GRIA1, GRIA3, GRIA4, GRIK2, GRIK3, GRIN2A, GRIN3A, GRM1, GRM7, GSE1, GSN, GUCY1A1, H2AZ1, HHATL, HIP1R, HIVEP2, HS3ST2, HS6ST3, HSPH1, HTR2A, HTRA1, ID2, IER5, IFT57, IGFBP2, IGK, IGL, ILDR2, INSR, ITGB8, ITM2A, ITM2C, JCAD, KCNA2, KCNH8, KCNJ6, KCNK1, KCNQ5, KCNS1, KCNT2, KCNV1, KIDINS220, KIF5C, KLF9, KLHL5, KMT2A, KMT2C, LAMA4, LAMP5, LGI4, LIN7A, LINGO2, LOC105377864, LRP1B, LRP8, LRRC4C, LRRFIP1, LRRK2, LRRTM3, LSS, LUC7L3, LUZP2, LZTFL1, MACF1, MAGI1, MAL2, MAN2A1, MAP2, MAT2B, MBNL2, MBOAT2, MBP, MCTP1, MDH1, MDM4, MED21, MEF2A, MEF2C, MET, MINDY2, MMP16, MRAP2, MRPL33, MT-CYB, MT-ND2, MTCL1, MTHFD2L, MTR, MTSS1, MYLK, MYO6, NAPEPLD, NCALD, NCAM2, NCDN, NCKIPSD, NDFIP1, NDRG1, NECTIN3, NEFM, NETO1, NETO2, NEUROD6, NFIA, NFIB, NKTR, NPTX2, NPY1R, NRBP2, NRGN, NRIP1, NSG2, NTM, NTNG1, NUAK1, NXPH2, OCIAD2, OFD1, OLFM1, OLFM3, P2RX7, PACS2, PAG1, PAM, PAPSS2, PARM1, PCDH10, PCDH17, PCDH9, PCNT, PCP4, PCP4L1, PCSK1, PDE1A, PDE1C, PDE8B, PDP1, PEX5L, PFKFB3, PGK1, PGRMC1, PHACTR2, PHLDB2, PHYHIPL, PLAGL1, PLCB1, PLEKHH1, PLK2, PLXDC1, PLXDC2, PLXNA2, PLXNB1, PNN, POU6F2, PPIA, PPP1R12B, PPP3CA, PRDM8, PREX1, PRKAG2, PRKAR1A, PRKAR2B, PRKCA, PRMT2, PRMT8, PRPS2, PSD2, PTGDS, PTK2, PTK2B, PTN, PTPN14, PTPRD, PTPRE, PTPRK, PTPRM, PTPRT, PTPRZ1, PTTG1, PUS7L, PXDN, QKI, QPCT, R3HDM1, RAB26, RAB3C, RAB3IP, RALB, RAPGEF4, RAPGEF6, RASGRP1, RASL10A, RBFOX1, RBM25, RDX, REEP5, REV3L, RGS12, RIMKLB, RIMS3, RNASET2, RNF112, RNF213, RNPC3, ROBO2, RORA, RORB, RPH3A, RPS13, RPS14, RPS6KA2, RSL24D1, RUNX1T1, RXFP1, RYR2, RYR3, S100B, SCAI, SCD, SCG2, SCN1A, SCN1B, SCN3B, SEMA3E, SEMA6D, SENP7, SERPINE2, SERPINI1, SFMBT2, SGK1, SH3GL2, SH3GL3, SHC2, SHC3, SIPA1L2, SLC12A5, SLC17A6, SLC25A37, SLC25A4, SLC2A13, SLC30A3, SLC35F1, SLC38A11, SLC44A1, SLC60A1, SLC6A1, SLU7, SMARCA2, SMIM43, SMYD2, SNAP25, SOHLH1, SORL1, SOX2, SPATS2L, SPHKAP, SPOCK1, SPOCK3, SPON1, SPP1, SPTSSB, SRRM4, SSX2IP, ST6GAL2, ST8SIA4, STARD13, STMN1, STOX2, STS, STXBP6, SYN2, SYNJ2, SYT13, SYT2, SYT6, SYT7, TADA1, TAFA1, TAFA2, TAOK3, TARBP1, TBC1D1, TBC1D9, TCF4, TEAD1, TENM1, TENM2, TF, THEMIS, THRB, TIAM1, TIMP2, TLN2, TM6SF1, TMEFF2, TMEM132B, TMEM144, TMEM215, TMOD2, TMTC4, TNIK, TPD52, TPD52L1, TRA, TRAF5, TRERF1, TRHDE, TRIR, TRPC3, TRPM3, TSC22D1, TSPAN13, TTC39C, TTLL7, UBE2E3, ULK3, UNC13C, VAV3, VPS13C, VSTM2A, VXN, WSB1, YWHAH, ZBBX, ZBTB18, ZBTB20, ZEB2, ZMAT1, ZNF385D, ZNF536, ZNF83

Column: 40246_2021_368_MOESM3_ESM.xlsx-DE-VISP-Unnamed_1
Caption: We have used single-cell RNAseq data from **3**  Additional file 3. Supplementary Tables - 4, 10, 13, 14, 17, 18, 19
Genes (556): AASDHPPT, AASS, ACADVL, ACOT7, ACTB, ACTG1, ACTN2, ACTR10, ADGRL2, ADRA1A, AK5, AKAP7, ALCAM, ALDOA, ANAPC4, ANKRD26, ANKRD29, ANKRD36C, ANKRD44, ANO3, ANXA5, AP2M1, APLP2, APOD, ARF3, ARHGEF7, ARL4A, ARL4C, ARPC3, ARPC5L, ARPP19, ART3, ATL1, ATP1B2, ATP2B1, ATP2B4, ATP5MJ, ATP6AP2, ATP6V0B, ATP6V1A, ATP6V1B2, ATP6V1C1, ATP6V1D, ATP6V1E1, ATP6V1G2, ATP6V1H, ATRNL1, ATXN10, B3GALT2, BAIAP2, BASP1, BCAP29, BCAP31, BCAS2, BCL11A, BDNF, BEX1, BEX2, BEX3, BEX4, BEX5, BHLHE22, BMERB1, BNIP3, BRK1, BSN, BTBD3, C2orf80, CACNA1A, CACNG3, CACYBP, CADM2, CADPS2, CALM1, CALM2, CAMK1D, CAMK2D, CAMK4, CAMKK1, CAMKK2, CAP2, CAPN3, CBLN2, CCDC136, CCDC3, CCK, CD74, CDH10, CDH12, CDIP1, CDK14, CDS1, CFL1, CHGB, CHN1, CHN2, CISD1, CKB, CLDN11, CLIP3, CLMN, CLSTN1, CLTA, CLU, CMAS, CNR1, CNTNAP5, COL11A1, COL21A1, COL24A1, COPS8, COX7A1, CPNE5, CPNE6, CREG2, CRH, CRIP2, CRYM, CSGALNACT1, CSMD2, CTBP2, CTTNBP2, CUX1, CUX2, CXCL14, CXXC5, CYRIA, DACH1, DAPK1, DDAH1, DGKD, DGKH, DIPK2A, DIRAS2, DKK2, DLG5, DLGAP1, DNAJA1, DNER, DOCK10, DPY19L3, DPYSL2, DRC11, DSTN, DYNLL1, ECHDC2, EFNA5, EGR3, ELMO1, EML6, ENC1, ENO2, ENTPD3, EPHA3, EPHB6, ERBB4, ERC1, ETS2, EYA4, FAIM2, FAR2, FBXW7, FHL2, FNBP1L, FOXG1, FSTL1, FTH1, FXYD6, GABARAPL1, GABARAPL2, GABRB1, GAD1, GAD2, GADD45A, GAP43, GAPDH, GARNL3, GAS7, GCC2, GDA, GDI1, GHITM, GLIPR1, GLRB, GLS, GLUL, GMFB, GNAS, GNG3, GOLIM4, GPM6A, GPRC5B, GRIK1, GRIN3A, GRIP2, GRM1, GRM7, GUCY1A1, GUCY1B1, H2AZ1, HDAC9, HHATL, HIGD1A, HINT1, HLA-B, HOPX, HPRT1, HS3ST2, HS3ST5, HSP90AA1, HSP90AB1, HSPA8, HTR1F, HTRA1, ID2, IFIT1, IGL, IL1RAP, ILDR2, IQCK, ISCU, ISLR, ITGB1BP1, ITM2C, ITPR1, ITPR2, KAT2A, KCNAB3, KCNH8, KCNIP1, KCNIP2, KCNJ2, KCNK1, KCNQ5, KCNV1, KCTD16, KIAA1549L, KIF3C, KLC1, KLF12, KLHDC3, KTN1, LAMP5, LDB2, LDHA, LGI2, LIFR, LINGO2, LMO4, LOC728392, LRP8, LRRC4C, LRRN3, LRRTM1, LRRTM2, LUC7L3, LUZP2, MACIR, MAF, MAP1B, MAP2K1, MAP2K4, MARCKSL1, MATR3, MBP, MCTP1, MDH1, MED10, MET, MID1, MKNK1, MKX, MLF2, MLIP, MLLT11, MOAP1, MOBP, MORF4L1, MORF4L2, MRTFB, MSI2, MTURN, MTUS1, MYO16, MYOM2, NAP1L2, NAP1L3, NAPA, NAPB, NAV2, NCALD, NCAM2, NCKAP1, NDFIP2, NDRG3, NDUFA5, NEBL, NECAB1, NEFL, NEGR1, NELL2, NETO1, NEUROD6, NGEF, NGRN, NKTR, NLK, NNAT, NPTN, NPTX1, NPTX2, NR3C1, NRCAM, NREP, NRGN, NRSN1, NSF, NSG2, NTN4, NTNG1, NUAK1, NXPH2, NYAP2, OAT, OAZ1, OCIAD1, OLFM1, OLR1, OPTN, OSBPL3, OXR1, PAIP2, PALLD, PAM, PAPSS2, PCDH17, PCDH7, PCMT1, PCP4, PCP4L1, PCSK1, PCSK2, PDE1C, PDE4B, PDE8A, PEBP1, PEX5L, PFKFB2, PFN2, PGRMC1, PHACTR2, PHLDB1, PHYHIP, PHYHIPL, PIK3R1, PITHD1, PITPNC1, PJA2, PKIG, PLAGL1, PLCH1, PLCL1, PLXNA2, PLXNB1, PNISR, PNMA2, POLE4, PPFIBP1, PPIA, PPL, PPP1R7, PPP2CA, PPP3CA, PRDM8, PRDX3, PREPL, PRICKLE1, PRKACB, PRKCB, PRSS3, PTER, PTGDS, PTPRD, PTPRK, PTPRM, PTPRZ1, PVALB, PXDN, QKI, RAB2A, RAB3B, RAMP1, RAN, RAPGEF4, RASGRF2, RASGRP1, RASSF4, RBFOX1, RBFOX3, RGS4, RHBDD2, RHOBTB3, RIMS2, RNPC3, ROBO2, RORA, RORB, RPL15, RTN1, RTN3, RTN4, RXFP1, SAP18, SARAF, SASH1, SAT1, SCG2, SCG5, SCN3B, SCOC, SCRG1, SELENOH, SELENOW, SEMA3E, SEMA6A, SEMA6D, SENP7, SERINC1, SERINC3, SERPINF1, SERPINI1, SH3BGRL2, SH3BGRL3, SHTN1, SIDT1, SKP1, SLC17A6, SLC17A7, SLC24A4, SLC25A29, SLC25A37, SLC35F1, SLC39A10, SLC4A3, SLC4A4, SLC6A1, SLIT2, SMIM43, SNAP25, SNCA, SNCB, SNTG1, SNU13, SNX10, SNX3, SOD1, SON, SORCS1, SOX2, SPARCL1, SPHKAP, SPOCK3, SPON1, SRRM2, SRRM3, SSTR2, SSU72, ST8SIA4, STMN1, STMN2, STX1A, STXBP1, SUB1, SV2B, SV2C, SYN1, SYN2, SYNJ2, SYNPR, SYT1, SYT4, SYT5, SYTL2, TAFA1, TAGLN3, TANC1, TBL1XR1, TCEAL7, TDRD6, TENM1, TERF2IP, TESPA1, THEMIS, THRB, THSD7A, THY1, TIAM1, TIMP2, TLE4, TMEM14A, TMEM233, TMEM70, TMSB10, TMSB4X, TNNT2, TOLLIP, TPD52L1, TPI1, TRANK1, TRIM36, TRPC3, TSC22D1, TSHZ1, TSPAN5, TSPAN7, TSPYL1, TUBA1A, TUBA1B, TUBA4A, TUBB, TUBB2A, TUBB4A, TUBB4B, TUT4, TXN, UBB, UBE2B, UBE2N, UBE2QL1, UBE2V2, UBL7, UCHL1, UGP2, VAMP2, VAV3, VDAC1, VEGFA, VSNL1, VSTM2A, WASF1, WDR47, WLS, WSB1, YPEL3, YPEL5, YWHAB, YWHAG, YWHAH, YWHAZ, ZBBX, ZBTB20, ZDHHC23, ZFYVE16, ZNF365, ZNF536, ZNF608

Column: 40246_2021_368_MOESM3_ESM.xlsx-DE-VISP-Unnamed_2
Caption: We have used single-cell RNAseq data from **3**  Additional file 3. Supplementary Tables - 4, 10, 13, 14, 17, 18, 19
Genes (452): AASS, ACAP2, ACSL6, ACVR1C, ADCYAP1, ADCYAP1R1, ADGRA1, ADGRL2, ADRB1, AFDN, AK5, AKAP5, ALDOC, AMD1, ANK1, ANKRD13A, ANKRD18A, APOD, ARFGEF3, ARHGAP12, ARHGAP23, ARHGAP32, ARL4A, ARL4C, ARPP19, ARPP21, ART3, ATF6B, ATL1, ATP1B2, ATP2B1, ATP2B4, ATRNL1, B2M, B3GALT2, BCAT1, BDNF, BICD1, BTBD10, BTBD9, C11orf87, C2orf80, CA10, CACNA2D1, CACNG3, CADPS, CALM1, CALM2, CAMK1D, CAMK2A, CAMK2D, CAMK2G, CAMK2N1, CAMK4, CAMKK1, CAMKK2, CAMKV, CASQ1, CBLN2, CBLN4, CCDC136, CCDC144A, CCDC47, CCDC88A, CCN2, CCNI, CCPG1, CD74, CDC40, CERCAM, CHGA, CHL1, CHN1, CHN2, CLDN11, CLK4, CLMN, CNST, CNTN3, CNTNAP4, COL11A1, COL12A1, COL19A1, COL5A1, COL6A1, COL9A1, COX7A1, CRACDL, CREG2, CRIP2, CRYAB, CSTF3, CTNNAL1, CTXN3, CUX2, CXXC4, DAPK1, DBI, DCBLD1, DDRGK1, DGKA, DGKB, DGKD, DIP2A, DIXDC1, DLC1, DLGAP1, DNAAF11, DNAJC10, DNER, DOCK10, DOCK4, DPY19L1, DRC11, DST, DYNC1I2, EFHD2, ELAVL2, ELOVL5, EML6, ENC1, EPB41L4B, EPS15, ERBB4, ERICH3, ETV1, FAM13A, FAM81A, FANCL, FBXO34, FGFR1OP2, FLRT2, FLRT3, FNBP1, FNBP1L, FNDC9, FOXP2, FRZB, FSTL5, GABRA2, GABRA4, GABRB3, GAD1, GAD2, GASK1B, GLCE, GLDN, GLUL, GMFB, GNAL, GNB4, GOLGA8A, GOLGA8B, GOLIM4, GOPC, GPM6A, GPR22, GPR83, GPRC5B, GRAMD2B, GRIA2, GRIA4, GRIP2, GRK3, GRM3, GSN, GUCY1A2, GULP1, HACE1, HAPLN4, HIP1R, HLF, HMGN3, HOPX, HPCAL1, HRH2, HS3ST4, HS3ST5, HS6ST3, HTRA1, ID2, ID4, IFT57, INTS10, IPO5, IRAG2, ITGA11, ITPKA, ITPR1, ITPRID2, KALRN, KBTBD11, KCNAB1, KCNAB3, KCND2, KCNH1, KCNH8, KCNIP1, KCNIP2, KCNIP4, KCNK1, KCNS1, KCNT2, KCNV1, KCTD1, KCTD16, KIAA0319, KIAA1549L, KITLG, KLF3, KLHL5, LAMB1, LAMP5, LDB2, LGI2, LIFR, LINGO2, LMF1, LONRF2, LRATD1, LRFN5, LRP1B, LRP8, LRRC4C, LRRTM3, LRRTM4, LSAMP, LSS, LUZP2, LZTS3, MACF1, MAF, MAL2, MAN1C1, MAN2A1, MAP2K1, MAPK1, MARCKSL1, MAST3, MBNL2, MEIS2, MGLL, MICU3, MID1, MINDY2, MLIP, MRTFB, MTSS1, MYO16, MYO1B, MYSM1, NBN, NCDN, NCKAP1, NDFIP2, NDRG4, NECAB1, NEDD4L, NEUROD1, NEUROD6, NFE2L2, NGEF, NIPAL2, NLK, NPY1R, NR3C1, NRIP3, NRXN1, NTN4, NTRK3, NWD2, NXPH2, NYAP2, OGA, OMG, OSBPL3, PAPSS2, PARP2, PCDH17, PCDH7, PCDH8, PCLO, PCP4L1, PDE1A, PDE1C, PDE2A, PDE7B, PDE8B, PDP1, PDZD2, PENK, PFKP, PHLDB1, PHLDB2, PIK3R1, PITPNC1, PKIG, PLAGL1, PLCB1, PLCH1, PLEKHA1, PLEKHH2, PLK2, PLP1, PLXNA1, PLXNB1, POU6F2, PPFIA2, PPFIA4, PPP3CA, PRKAR2B, PRKCA, PRKCI, PRKG2, PRNP, PRXL2A, PSD3, PSRC1, PTER, PTH2R, PTK2B, PTN, PTPRD, PTPRM, PTPRT, PTTG1, PVALB, QKI, R3HDM1, RAB3B, RAB3IP, RANBP2, RAP2A, RASGRF2, RASSF4, RBBP7, RBFOX1, RBM26, RCN1, RET, RETREG1, RFTN1, RFX3, RGMB, RGS4, RGS6, RGS7, RHOBTB3, RIMS1, RLIG1, ROCK2, RORA, RORB, ROS1, RSRP1, RTN4, RXFP1, RYR3, SASH1, SATB1, SCD, SCD5, SCG3, SCN3B, SEMA3E, SEMA5B, SENP7, SERPINI1, SESN3, SFMBT2, SH3BGRL3, SIPA1L1, SLC1A2, SLC24A2, SLC24A4, SLC35A1, SLC35F1, SLC38A1, SLC38A11, SLC60A1, SLC6A1, SLF1, SLITRK4, SMAD3, SNTG1, SNX3, SON, SORBS2, SOWAHA, SOX2, SPARCL1, SPHKAP, SPOCK1, SPOCK2, SPON1, SPP1, SPRED1, SRGAP2, SRPK1, SSX2IP, ST6GALNAC5, ST8SIA1, ST8SIA3, STARD13, STAT4, STXBP6, SYN3, SYNPR, SYT6, SYTL2, TAFA1, TANC1, TANC2, TCEAL1, TCF4, TENM1, TENM3, TESPA1, THEMIS, TIMP2, TM6SF1, TMEFF2, TMEM132B, TMEM144, TMEM178B, TMEM205, TNIK, TOMM20, TOX, TPD52, TRA, TRB, TRHDE, TRIB2, TRMT9B, TRPC3, TSC22D1, TSPAN3, TYRO3, UNC5A, USP25, VSNL1, WASF1, WLS, XKR4, YWHAZ, ZBTB20, ZNF184, ZNF365, ZNF385D, ZNF536, ZNF883

Column: 40246_2021_368_MOESM3_ESM.xlsx-DE-VISP-Unnamed_3
Caption: We have used single-cell RNAseq data from **3**  Additional file 3. Supplementary Tables - 4, 10, 13, 14, 17, 18, 19
Genes (655): ABCC9, ABLIM1, ABRACL, ACSL3, ACVR1C, ADAM11, ADAM23, ADAM33, ADAMTS19, ADCY1, ADCYAP1R1, AFDN, AFF3, AHI1, AKAP13, AKAP5, ALCAM, ALDOA, AMD1, ANKRD11, ANKRD18A, ANKRD36, ANKRD36B, ANKRD36C, ANKRD44, ANO3, ANXA5, AP1S2, APOD, ARAP2, ARF5, ARHGAP26, ARID4B, ARL4A, ARL4C, ARL6IP5, ARMH4, ARPP19, ARPP21, ASAP2, ATG16L1, ATP1A2, ATP1B2, ATP2B1, ATP2B4, ATP5F1B, ATP5ME, ATP5MJ, ATP5MK, ATP5PF, ATP6V0B, ATP6V1G1, ATP8A2, ATR, ATRNL1, B3GALT2, BAIAP2, BCL11A, BCL11B, BHLHE22, BICD1, BTBD3, BTBD8, BTF3, C11orf87, C14orf132, C8orf34, CABP1, CACNA1E, CACNG8, CADM1, CADPS, CADPS2, CALM1, CAMK2G, CAMK2N1, CCDC136, CCDC39, CCDC85A, CCDC88A, CCK, CCL2, CCN2, CCNG2, CCNI, CCSER1, CD63, CD74, CDC42BPA, CDC42EP3, CDH11, CDH13, CDH4, CDH6, CDH7, CELF2, CELF4, CELSR1, CERCAM, CES4A, CFLAR, CHCHD2, CHD3, CHGA, CHGB, CHN2, CHRM2, CKB, CKMT1B, CLK4, CLMN, CLVS2, CNTN3, CNTN4, CNTNAP1, CNTNAP4, CNTNAP5, COBLL1, COL11A1, COL12A1, COL19A1, COL24A1, COL9A1, CORO1C, CORO6, COX5A, COX5B, COX6A1, COX6C, COX7B, COX7C, COX8A, COXFA4, CPLANE1, CPLX2, CPNE4, CPNE6, CPNE9, CRLS1, CRYAB, CSMD1, CSMD2, CSMD3, CST3, CTNNA2, CUX1, CUX2, CX3CL1, CXCL14, DAB2, DAPK1, DCLK1, DDR2, DGKG, DIP2A, DIPK2A, DIRAS2, DLC1, DLGAP2, DMD, DNER, DNM3, DPP10, DPP4, DPP6, DPT, DPY19L1, DPYSL2, DSTN, DTNA, ECM1, EDF1, EEF1A1, EFHD2, EFNA5, EIF1, ELAVL2, ELOB, EMB, EPB41L2, EPHB6, ERC1, ETS2, ETV4, ETV5, EVL, EXTL1, FAU, FBXW7, FEM1B, FEZ1, FEZF2, FHL1, FILIP1L, FMN1, FNDC5, FOXN2, FOXP2, FRMD5, FSTL1, FSTL5, FTH1, FTL, FXYD6, FXYD7, GABARAPL2, GABRA5, GAD1, GAD2, GALR1, GAPDH, GARNL3, GASK1B, GATM, GFPT2, GLDN, GLIPR1, GNG3, GOLGA7B, GOLGA8B, GPATCH2, GPCPD1, GPR26, GPX4, GRIA3, GRIA4, GRIK1, GRIK3, GRM7, GSE1, H2AZ1, H3-3B, H4C3, HDAC4, HERC1, HLA-B, HNRNPA2B1, HOMER1, HOPX, HRH2, HS3ST4, HS6ST3, HSP90AA1, HSP90AB1, HSPA8, HSPH1, HTR1F, HTR2A, IGFBP2, IGL, IMPA1, IPCEF1, IQSEC3, IRAG2, ITGA11, ITGB8, ITM2A, ITM2B, ITSN2, JAKMIP3, JAM2, KCNA1, KCNA3, KCNAB1, KCNC2, KCND2, KCNH1, KCNH8, KCNIP1, KCNIP2, KCNIP4, KCNMA1, KCNS1, KCNT1, KCTD16, KDM5A, KHDRBS3, KIAA0930, KIAA1217, KIFAP3, KITLG, KLHL3, KLHL5, KSR2, LAMA4, LAMP5, LDHB, LGI2, LINGO1, LINGO2, LMF1, LMO7, LRATD1, LRP1B, LRP8, LRRTM1, LRRTM3, LUZP2, MACF1, MACIR, MAF, MAN1A2, MAN1C1, MAP2, MAP3K9, MAP6, MAP6D1, MAPK8IP3, MARCKS, MARCKSL1, MAST4, MCC, MCTP1, MDGA2, MEF2A, MEF2C, MEIS2, MET, MGLL, MICOS10, MME, MMP16, MNS1, MOBP, MRAS, MRPL33, MT-ATP6, MT-CO3, MT-CYB, MT-ND1, MT-ND2, MT-ND4, MTR, MTUS1, MYLK, MYO1B, NAB1, NACA, NCALD, NCAN, NCDN, NCK2, NDRG1, NDST3, NDUFA1, NDUFA12, NDUFB2, NDUFB4, NDUFS5, NECTIN3, NETO1, NETO2, NFIA, NFIB, NHP2, NIPAL2, NOS1AP, NPTX1, NPTX2, NPTXR, NPY1R, NPY2R, NR2F1, NR3C1, NRG3, NRP1, NRXN3, NSG2, NTM, NTNG1, NUMB, NWD2, NXPH3, OCIAD2, OLFM1, OLFM3, OSBPL3, PAK5, PAM, PAPSS2, PARK7, PARM1, PCDH17, PCDH9, PCLO, PCNT, PCP4, PCP4L1, PCSK2, PDE1A, PDE7B, PDE8B, PDZD2, PEA15, PEBP1, PEX5L, PFKFB3, PHLDB2, PHTF1, PITPNC1, PKD1, PKNOX1, PLCB4, PLCH1, PLCXD3, PLEKHA5, PLEKHH2, PLXNA2, PLXNA4, PNMA3, POLR2I, PPFIBP1, PPIA, PPM1K, PRDX5, PREX1, PRKAR1A, PRKCA, PRKCB, PRMT8, PRNP, PTER, PTGDS, PTMA, PTN, PTPRB, PTPRK, PTPRO, PTPRR, PTPRS, PTPRT, PTPRZ1, PTTG1, PVALB, QKI, R3HDM1, RAB15, RAB26, RAB3B, RALYL, RAP1GAP2, RAPGEF6, RASAL2, RASD2, RASGEF1A, RASGRF2, RASL10A, RASSF5, REEP5, REPS1, RET, RFTN1, RGS12, RGS6, RIMS1, RIMS3, RNF112, RNPC3, RORA, RORB, RPL10, RPL11, RPL13, RPL13A, RPL14, RPL15, RPL18, RPL19, RPL21, RPL23A, RPL24, RPL26, RPL27, RPL27A, RPL3, RPL30, RPL31, RPL32, RPL35, RPL35A, RPL37A, RPL38, RPL41, RPL5, RPL7, RPL8, RPL9, RPLP1, RPS13, RPS14, RPS15, RPS17, RPS18, RPS19, RPS25, RPS27, RPS27A, RPS3, RPS6, RPS6KA2, RPS7, RPS8, RPSA, RTN1, RTN4, RUNX1T1, RXFP1, RYR2, RYR3, SANBR, SASH1, SATB1, SATB2, SCG2, SCG3, SCG5, SCN3A, SCN3B, SCPEP1, SEC14L1, SEC62, SELENOH, SELENOK, SELENOM, SELENOW, SEMA3A, SEMA3E, SEMA4A, SEMA5A, SEMA5B, SERPINE2, SERPINF1, SERTM1, SESN3, SEZ6L, SGSM1, SHISA9, SIPA1L2, SKP1, SLC17A6, SLC20A1, SLC24A2, SLC24A4, SLC2A13, SLC30A3, SLC36A1, SLC6A1, SLC8A1, SLIRP, SLIT2, SLIT3, SMIM26, SNRPD2, SNTB2, SOD1, SOHLH1, SORBS1, SORCS1, SOX2, SPATS2L, SPHKAP, SPINT2, SPOCK1, SPOCK3, SPRY2, SRCIN1, SRGAP3, SRP14, SRRM4, SRSF5, SSBP2, SSX2IP, ST8SIA4, STARD13, STMN1, STMN4, STRBP, STX1A, STXBP5, SUSD4, SV2B, SYNJ2, SYT13, SYT6, SYT7, TADA1, TAFA1, TAFA2, TANC1, TARBP1, TBC1D1, TCERG1, TEAD1, TENM2, TENM3, THSD7A, TIMP2, TLE2, TLE4, TLN2, TMA7, TMEM132B, TMEM178A, TMEM178B, TMEM233, TMSB10, TNIK, TOMM7, TPD52L1, TPT1, TRAF5, TRAK2, TRHDE, TRIM9, TRMT9B, TRO, TRPC3, TRPM2, TRPM3, TRPS1, TSC22D1, TSPAN3, TTC14, TTC9B, TTYH1, TUBA1A, TXN, UBB, UBC, UBE2E3, UBL5, ULK3, UNC13B, UNC13C, UNC5D, UNC80, UQCRQ, VAV3, VIPR1, VSNL1, VSTM2A, VWA2, VXN, XKR4, XKR6, XPR1, YPEL3, YWHAH, ZBTB18, ZC3H13, ZFHX2, ZNF354A, ZNF536, ZNF608, ZYX
